Gene lists read by software from the paper's tables and supplementary files (Rummagene). Names were converted to human gene symbols, whatever the organism studied; row order is not kept.

Genes (10): EEF2 RPL10A RPL11 RPL19 RPL27 RPS14 RPS25 RPS29 RPS6 SNRPE
Column: 41065_2021_Article_201.nxml--Gene
Caption: As shown in Fig. 3A, a total of 1723 and 1**4**  Top 5 up- and downregulated DEGs between OA, RA and NCID23,094HAPLN1PAWRTSPAN2RIMS1954NOS3TAF4BFXNCACNA1E

Genes (9): ARHGEF12 CDC23 HAPLN1 ID1 IL7R PDE1C RIMS1 SMARCB1 UGT8
Column: 41065_2021_Article_201.nxml--NC_vs_OA
Caption: As shown in Fig. 3A, a total of 1723 and 1**4**  Top 5 up- and downregulated DEGs between OA, RA and NCID23,094HAPLN1PAWRTSPAN2RIMS1954NOS3TAF4BFXNCACNA1E

Genes (9): BRSK2 GFRA3 ICOSLG ID1 PHTF1 PIGB PLA2R1 S1PR2 TAF4B
Column: 41065_2021_Article_201.nxml--OA_vs_RA
Caption: As shown in Fig. 3A, a total of 1723 and 1**4**  Top 5 up- and downregulated DEGs between OA, RA and NCID23,094HAPLN1PAWRTSPAN2RIMS1954NOS3TAF4BFXNCACNA1E

Genes (9): CACNA1E FXN HAPLN1 ID1 NOS3 PAWR RIMS1 TAF4B TSPAN2
Column: 41065_2021_Article_201.nxml--Unnamed_9
Caption: As shown in Fig. 3A, a total of 1723 and 1**4**  Top 5 up- and downregulated DEGs between OA, RA and NCID23,094HAPLN1PAWRTSPAN2RIMS1954NOS3TAF4BFXNCACNA1E

Paper: PMC8480049
